Paper: PMC11088765 (part 3 of 4)
Gene lists read by software from the paper's tables and supplementary files (Rummagene). Names were converted to human gene symbols, whatever the organism studied; row order is not kept.

Column: 12967_2024_5268_MOESM4_ESM.xlsx-S6_URs_and_DSs_for_each_cancer-Unnamed_3
Genes (1610): A1CF A2M A4GALT ABCA10 ABCA8 ABCC3 ABCG1 ABHD2 ABI3 ABI3BP ABL2 ABLIM1 ACADVL ACAN ACAT1 ACE ACKR3 ACOT7 ACP5 ACSL4 ACSL5 ACTA2 ACTB ACTN1 ACVRL1 ADAM10 ADAM12 ADAM15 ADAM33 ADAM9 ADAMTS1 ADAMTS2 ADAMTS4 ADAMTS5 ADAMTS7 ADAMTS9 ADAMTSL3 ADAMTSL4 ADD3 ADGRE2 ADGRE5 ADM ADRB2 AEBP1 AGPAT2 AGR3 AGTR1 AHCY AHCYL1 AHI1 AHNAK AHR AIF1 AKAP1 AKAP12 AKAP13 AKR1B10 AKR1C3 ALDH1A1 ALDH1A3 ALDH3B1 ALDOA ALDOC ALOX5AP AMPD3 ANG ANGPT2 ANGPTL1 ANGPTL2 ANGPTL4 ANK3 ANKRD11 ANKRD12 ANKRD28 ANKRD35 ANKRD44 ANO1 ANOS1 ANXA1 ANXA2 ANXA3 ANXA4 ANXA5 AOC3 AOX1 APCDD1 APEX1 APLN APLNR APOBEC3C APOD APOE APP AQP1 AQP9 AREG ARF3 ARF5 ARHGAP5 ARHGAP6 ARHGDIA ARHGEF15 ARID5A ARID5B ARL14 ARL4C ARL4D ARLN ARMCX1 ARPC2 ARRDC2 ART3 ASAP2 ASPA ASPH ASPN ASS1 ATF3 ATF4 ATOH1 ATOH8 ATP1A1 ATP1B1 ATP2A2 ATP2A3 ATP2B1 ATP2C1 ATP2C2 ATP5F1D ATP5MC1 ATP5MG ATP5PB ATP5PD ATP8B1 ATXN1 AVPI1 AZI2 B2M B4GALT1 BACH1 BAG1 BAIAP2 BAMBI BANF1 BASP1 BATF BAX BCAR1 BCAS1 BCL2A1 BCL2L1 BCL6B BCR BDH1 BDH2 BDKRB2 BGN BHLHE40 BHLHE41 BID BIK BIN1 BIRC3 BLCAP BMP1 BMP4 BMP7 BMPR2 BNIP3 BOC BSG BST2 BTG1 BTG2 BUB3 BZW1 C12orf57 C12orf75 C19orf33 C1QB C1QBP C1QC C1QTNF1 C1QTNF2 C1QTNF3 C1QTNF6 C1QTNF7 C1R C1S C1orf122 C1orf162 C2 C3 C7 CA12 CA2 CA9 CADM1 CALB2 CALCRL CALD1 CALM1 CALM2 CALM3 CALR CAMTA1 CAP1 CAPG CAPZA1 CASP1 CASP7 CAT CAV1 CBLB CBR3 CCDC107 CCDC12 CCDC85B CCL11 CCL13 CCL2 CCL20 CCL28 CCL4 CCL4L2 CCL5 CCN1 CCN2 CCN4 CCN5 CCND1 CCND2 CCND3 CCNI CCNL1 CCR7 CCT5 CD163 CD163L1 CD209 CD226 CD24 CD276 CD300E CD320 CD34 CD36 CD38 CD3G CD4 CD40 CD40LG CD44 CD46 CD52 CD55 CD59 CD68 CD69 CD7 CD74 CD79A CD82 CD9 CDA CDC37 CDC42EP3 CDC42EP4 CDCP1 CDH11 CDH13 CDH2 CDHR5 CDK4 CDKN1A CDKN1C CDKN2A CDKN2C CDX1 CDX2 CEACAM1 CEACAM6 CEACAM7 CEBPB CEBPD CELF2 CEMIP CFAP68 CFD CFH CFI CFL1 CFLAR CFP CFTR CHD3 CHD9 CHI3L1 CHID1 CHN1 CHP1 CHPF CHRDL1 CHST11 CIB1 CIBAR2 CILP2 CIRBP CISD1 CISH CITED2 CKB CKMT1A CKMT1B CKS1B CKS2 CLCA1 CLDN1 CLDN15 CLDN4 CLDN5 CLDN7 CLDN8 CLEC2B CLEC3B CLEC5A CLIC1 CLIC4 CLTC CLU CMBL CMIP CNN1 CNN2 CNRIP1 COL10A1 COL11A1 COL12A1 COL15A1 COL17A1 COL18A1 COL1A1 COL1A2 COL3A1 COL4A1 COL4A2 COL5A1 COL5A3 COL6A2 COL6A3 COL7A1 COL8A1 COMP COMT CORO1C COTL1 COX11 COX17 COX5A COX7A1 COX7A2L CP CPE CPEB4 CPNE1 CRABP2 CREB5 CRELD2 CREM CRIM1 CRIP1 CRIP2 CRISPLD2 CRYAB CRYBG3 CSF1 CSF1R CSGALNACT1 CSNK2B CSRNP1 CSRP1 CST1 CSTA CTDNEP1 CTHRC1 CTNNB1 CTSB CTSE CTSH CTSK CTSZ CUTA CUX1 CX3CL1 CXCL1 CXCL12 CXCL13 CXCL16 CXCL2 CXCL3 CXCL6 CXCL8 CXCR4 CYBA CYCS CYGB CYP1B1 CYP27A1 CYP2S1 CYP4B1 CYSLTR1 CYTL1 DAB2 DCLK1 DCN DDAH2 DDIT3 DDIT4 DDX17 DDX5 DEFB1 DES DGKZ DLC1 DLL1 DLX5 DNAJA1 DNASE1L3 DPEP1 DPYSL2 DPYSL3 DRG1 DST DUSP1 DUSP10 DUSP4 DUSP6 DYSF EBF1 EBI3 ECE1 ECHDC2 EDIL3 EDNRA EDNRB EEF1A1 EFEMP1 EFHD1 EGFL6 EGFL7 EGFR EGR1 EGR3 EIF1AY EIF2AK2 EIF2S2 EIF2S3 EIF3B EIF3L EIF4A2 EIF4B EIF4E EIF4EBP1 EIF4G1 EIF5A ELAPOR1 ELF1 ELF3 ELK3 ELL2 ELOVL5 EMILIN1 EMP1 EMP3 ENC1 ENG ENO1 ENO2 ENPP2 ENSA ENTHD1 EOMES EPAS1 EPB41L3 EPHA2 EPHX1 EPHX2 EPN1 ERBB3 EREG ERH ERN2 ERP29 ERRFI1 ESM1 ETFA ETS1 ETS2 ETV4 EVA1A EVI2A EVL EZR F10 F12 F13A1 F3 F8 FABP1 FABP2 FABP4 FADS3 FAIM2 FAM107A FAM107B FAM110B FAM114A1 FAM13C FAM162A FAM174C FBL FBLN2 FBN1 FBXO25 FBXO32 FCER1A FCGR1A FCGR2A FCGR2B FCGR3A FCGRT FERMT2 FES FEZ1 FGF13 FGF7 FGF9 FGFR1 FGR FHL2 FHL3 FIBIN FIBP FILIP1L FKBP10 FKBP1A FKBP5 FLI1 FLOT1 FMO3 FN1 FNBP1 FNDC3B FOS FOSB FOSL2 FOXF1 FOXO3 FOXP1 FOXP3 FOXS1 FPR1 FRG1 FRMD4B FRZB FSCN1 FSTL1 FSTL3 FTH1 FTL FXYD1 FXYD3 FYN GABARAPL1 GADD45A GADD45B GADD45G GAPDH GAS1 GAS7 GATA2 GATA3 GATA6 GBP1 GBP2 GCNT1 GFOD2 GFRA1 GFRA3 GGT5 GJA1 GJB2 GJC1 GK GLRX GLS GMPPB GNAI2 GPANK1 GPBP1 GPC3 GPC6 GPI GPNMB GPR15LG GPR171 GPR183 GPR34 GPR4 GPR84 GPRC5A GPSM3 GPT GPX1 GPX2 GPX4 GRB10 GRB2 GREM1 GRK5 GSDMD GSN GSTA1 GSTA4 GSTM3 GSTO1 GSTP1 GTF2F2 GTF2I GUCA2A GUCA2B GULP1 GZMA GZMB H1-2 H2AJ H2AZ1 H3-3A H3-3B H4C3 HAAO HAPLN1 HBA2 HCFC1R1 HCST HDAC9 HDGF HERPUD1 HES1 HES4 HEXIM1 HEY1 HEYL HIF1A HK2 HKDC1 HLA-B HLA-DMA HLA-DMB HLA-DRA HLA-DRB5 HLA-E HLA-F HLA-G HMCN2 HMGA1 HMGB1 HMGCS2 HNMT HNRNPA1 HNRNPA2B1 HNRNPC HNRNPD HNRNPF HNRNPUL1 HOXB13 HOXB4 HOXB6 HPGDS HPRT1 HSD17B2 HSD3B7 HSP90AA1 HSP90AB1 HSP90B1 HSPA1A HSPA1B HSPA5 HSPA8 HSPB1 HSPBP1 HSPD1 HSPE1 HSPG2 HSPH1 HYAL1 ICA1 ICAM1 ICAM2 ID1 ID2 ID3 IDS IER2 IER3 IER5L IFI16 IFI27 IFI44 IFI44L IFI6 IFIT3 IFITM1 IFITM3 IFNG IFNGR1 IFT20 IGBP1 IGF1 IGF2R IGFBP2 IGFBP3 IGFBP5 IGFL2 IGSF10 IKZF3 IL10RA IL11 IL11RA IL15RA IL18 IL1R1 IL1R2 IL1RN IL2 IL21R IL27RA IL2RA IL2RB IL2RG IL32 IL33 IL4I1 IL4R IL6 IL6ST IL7R ILK INF2 INHBA INMT INSIG1 INSR IQGAP1 IRF1 IRF2BP2 IRF7 ISG20 ISYNA1 ITGA1 ITGA2 ITGA3 ITGA5 ITGA7 ITGAV ITGAX ITGB1 ITGB1BP1 ITGB2 ITGB4 ITGB5 ITGB7 ITIH5 ITPRID2 IVNS1ABP JAG1 JAML JCHAIN JUN JUNB JUND JUP KANK1 KCNE4 KCNMA1 KCNN3 KCNN4 KCTD12 KIAA0040 KIAA1217 KIFC3 KITLG KLF10 KLF11 KLF13 KLF2 KLF4 KLF5 KLF6 KLF9 KLK1 KLK11 KLK7 KLRD1 KRAS KRT10 KRT16 KRT18 KRT19 KRT20 KRT23 KRT7 KRT8 KRT80 KRTCAP2 KTN1 KYNU LAG3 LAMA2 LAMA4 LAMA5 LAMB1 LAMB3 LAMC1 LAMC2 LAPTM4B LAPTM5 LASP1 LAYN LBH LCN2 LCP1 LDHA LDOC1 LEF1 LEFTY1 LEMD1 LGALS1 LGALS2 LGALS4 LIF LIFR LILRB4 LILRB5 LIMA1 LMBRD1 LMNA LMO4 LMO7 LNX1 LOX LOXL2 LPAR1 LPAR6 LPL LPP LRATD1 LRCH1 LRP1 LRRC17 LRRC59 LRRC8A LRRFIP1 LSM5 LSM7 LSP1 LTB LTBP1 LTBP3 LTBP4 LTC4S LUM LXN LY6H LY96 LYZ M6PR MAB21L2 MACC1 MACF1 MAF MAF1 MAL MAL2 MAN1A1 MAOA MAP1LC3A MAP1LC3B MAP3K11 MAP3K2 MAPK12 MAPK6 MAT2A MATN2 MBNL1 MBP MCL1 MCTS1 MDK MEF2C MEIS2 MET MGAT4A MGP MGST1 MGST2 MICAL2 MIDEAS MIDN MIF MKNK2 MLEC MLLT6 MLXIPL MME MMP1 MMP11 MMP12 MMP14 MMP2 MMP3 MMP7 MMP9 MMRN1 MORF4L2 MOXD1 MPRIP MPZ MRPL27 MRPL34 MRPS18A MRPS18B MS4A6A MSC MSLN MSN MSR1 MSX2 MT1A MT1G MT1H MT1X MT2A MTUS1 MUC3A MUC4 MVP MX1 MXD1 MXD4 MYADM MYB MYC MYH10 MYH9 MYL12B MYLK MYO1C NAA38 NACA NAMPT NBL1 NCAM1 NCF1 NCF2 NCOR1 NDN NDRG1 NDRG2 NDST1 NDUFA9 NDUFS2 NDUFV2 NEDD4L NEDD9 NEGR1 NET1 NEURL1 NEURL1B NFASC NFAT5 NFE2L2 NFE2L3 NFIA NFIB NFIC NFKBIA NFKBID NIBAN2 NICOL1 NID2 NINJ2 NKX2-3 NME1 NNMT NOSTRIN NOTCH3 NOX1 NPC2 NPM1 NPR1 NPY1R NQO1 NQO2 NR3C1 NR4A1 NR4A2 NRGN NRN1 NRP1 NRP2 NSMCE1 NTHL1 NTM NTRK2 NUCB2 NUMB NUP214 NUPR1 OAS1 OCIAD2 ODF2L OGA OLFM4 OLFML1 OLFML2A OLFML2B OLR1 OMD OPTN OSCAR OSM OSR2 OXA1L P2RY14 P2RY6 P4HB PABPC1 PALLD PALM PAMR1 PARP14 PARP8 PCBP1 PCBP2 PCDH12 PCDH17 PCK1 PCK2 PCOLCE PCSK2 PCSK5 PCYOX1 PDCD4 PDE2A PDE4C PDE5A PDGFA PDGFB PDGFC PDGFRA PDGFRB PDIA3 PDK4 PDLIM2 PDLIM3 PDLIM7 PDPN PECAM1 PER1 PERP PFN1 PGF PHB2 PHC2 PHLDA1 PHLDA2 PHLDB1 PICALM PIGR PIK3R1 PIM1 PIM2 PIM3 PIP4K2A PITPNA PITX1 PKM PKP2 PLA2G10 PLA2G2A PLAGL1 PLAT PLAU PLAUR PLCB1 PLEC PLEK PLEKHF1 PLK3 PLN PLOD2 PLP1 PLPP3 PLPP4 PLSCR1 PLXDC1 PLXDC2 PLXNC1 PLXND1 PMAIP1 PMEPA1 PMP22 PMVK PNKD PNRC2 PODN PODXL POLD2 PON2 POSTN PPIA PPIB PPIF PPIG PPL PPP1CC PPP1R10 PPP1R14B PPP1R14D PPP1R15A PPP1R18 PPP1R1B PPP1R9B PPP2R5C PPP3CA PRAF2 PRAP1 PRDM1 PRDX5 PRDX6 PRKAA1 PRKACB PRKAR2B PRMT1 PRNP PROCR PROM1 PRR16 PRRX1 PRSS23 PRSS8 PSCA PSIP1 PSMA1 PSMA7 PSMB8 PSMB9 PSMD7 PTBP1 PTCH1 PTGDS PTGER2 PTGER4 PTGES PTGES3 PTGS2 PTHLH PTK2 PTMA PTMS PTN PTP4A1 PTP4A2 PTP4A3 PTPRE PTPRN PTTG1IP PYCARD PYHIN1 QTRT1 RAB11B RAB1A RAB27A RAB31 RAB34 RAB5C RAC1 RALGPS2 RAMP2 RAMP3 RAN RANBP1 RAP1A RAP2A RAPGEF2 RARRES1 RASGRP2 RBBP7 RBCK1 RBIS RBM3 RBM39 RBMS1 RBMS3 RBPJ RBPMS RCAN1 RCN1 REG4 REL RELB RERG RERGL RESF1 RETN RFTN1 RGMA RGS16 RGS3 RGS4 RHOA RHOB RHOBTB3 RHOD RHOH RIN2 RNASE1 RNASE2 RNASE4 RNF128 RNF213 RNF5 RNF7 ROCK1 RORA RPL13A RPL18 RPL23A RPL26 RPL27 RPL4 RPL8 RPLP2 RPS11 RPS18 RPS19 RPS2 RPS29 RPS3A RPS6 RRBP1 RUNX1 RUNX1T1 RUNX2 S100A10 S100A14 S100A16 S100A2 S100A4 S100A6 S100A8 S100A9 S100P S1PR3 SACK1A SACK1H SASH1 SAT1 SATB1 SATB2 SBSPON SCARA5 SCD SCG5 SCO2 SDC1 SDC2 SDC4 SDCBP SDF2L1 SDHB SDR16C5 SEC23A SEC24D SELE SELL SELP SELPLG SEMA3B SEMA3E SEMA3F SEMA6B SERINC2 SERINC5 SERPINA1 SERPINB1 SERPINB5 SERPINB6 SERPINB9 SERPINE1 SERPINE2 SERPINF1 SERPING1 SESN1 SET SEZ6L2 SFRP1 SFRP2 SFTA2 SGCG SGIP1 SGK1 SGMS1 SH2B3 SH3PXD2A SH3TC1 SHC1 SHE SHISA3 SIPA1L2 SKAP1 SKAP2 SKIL SLA SLC11A1 SLC12A2 SLC12A8 SLC16A1 SLC16A3 SLC16A4 SLC20A1 SLC22A17 SLC25A11 SLC25A37 SLC25A4 SLC25A5 SLC26A2 SLC26A3 SLC29A1 SLC2A1 SLC2A3 SLC38A2 SLC39A1 SLC39A14 SLC39A5 SLC39A7 SLC3A2 SLC40A1 SLC4A7 SLIT2 SLIT3 SMARCB1 SMC4 SNAI2 SNRPE SNRPG SOCS1 SOCS2 SOCS3 SOD1 SOD2 SOD3 SORL1 SOX10 SOX17 SOX4 SOX9 SPARC SPARCL1 SPHK1 SPI1 SPIB SPINK1 SPINK5 SPINT1 SPINT2 SPOCK1 SPOCK2 SPON1 SPP1 SPRY2 SPRY4 SPTBN1 SQLE SQSTM1 SRGAP2 SRGAP2B SRGAP2C SRGN SRRM1 SSBP2 SSBP4 ST13 ST14 ST3GAL4 ST6GAL1 STARD10 STAT1 STAT2 STC2 STK17B STMN1 STXBP6 SUB1 SULF1 SULF2 SULT1B1 SULT2B1 SUMO3 SVBP SVEP1 SVIL SYCE1L SYNCRIP SYNGR2 SYNPO TACSTD2 TAGLN TAGLN2 TAP1 TAPBP TBXAS1 TC2N TCEAL4 TCF4 TCF7L2 TCOF1 TECR TENT5A TFCP2L1 TFF1 TFF2 TFF3 TFPI TFPI2 TGFB1 TGFB3 TGFBI TGFBR1 TGFBR2 TGFBR3 TGIF1 TGM2 THBS1 THBS2 THBS4 THSD7A THY1 TIMM17A TIMM9 TIMP1 TIMP2 TIMP3 TINAGL1 TJP1 TKT TLE1 TLE3 TLE4 TM4SF1 TMBIM1 TMED10 TMED3 TMED9 TMEM100 TMEM107 TMEM109 TMEM132A TMEM171 TMEM176A TMEM176B TMEM45A TMEM98 TMPRSS3 TMSB4X TMT1A TNC TNF TNFAIP2 TNFAIP3 TNFAIP6 TNFRSF11A TNFRSF12A TNFRSF17 TNFRSF18 TNFRSF1A TNFRSF1B TNFRSF21 TNFRSF25 TNFRSF4 TNFSF10 TNFSF12 TNIP1 TNIP3 TNK2 TNNC2 TNNI3 TNS1 TNS2 TNS3 TOB1 TOMM20 TOP1 TP53 TP53I11 TPM1 TPM3 TPM4 TPSB2 TPSG1 TRAF1 TREM1 TREM2 TRIB1 TRIB3 TRIM38 TRIM54 TRIP10 TRIP6 TRMT1 TRMT112 TSC22D1 TSC22D3 TSHZ2 TSPAN2 TSPAN3 TSPAN4 TTYH1 TTYH3 TUBA1A TUBA1C TUBA4A TUBB TUBB4B TUSC3 TWF1 TWIST1 TXN TXNIP TXNL1 TYMP UBA52 UBAC1 UBC UBE2B UBE2C UBE2H UBE2K UBE2S UBR4 UBXN2B UCP2 UGDH UPP1 UQCRC1 UQCRC2 UTRN VAMP2 VAMP5 VAMP8 VASP VAV3 VCAM1 VCAN VCL VDAC1 VDR VEGFA VEGFC VIM VIPR2 VMP1 VPS28 VSIG4 VSNL1 VWA1 VWF WARS1 WDFY1 WDR24 WDR54 WDR74 WIPI1 WNK2 WNT2 WNT5A WSB1 WWP1 XAF1 XBP1 XCL1 XCL2 YAP1 YPEL2 YWHAB YWHAZ ZBTB16 ZBTB20 ZC3H12A ZEB2 ZFHX3 ZFP36 ZFP36L1 ZFP36L2 ZG16 ZNF281 ZNF385A ZNF593 ZYX

Column: 12967_2024_5268_MOESM4_ESM.xlsx-S6_URs_and_DSs_for_each_cancer-Unnamed_4
Genes (227): A2M ADAM12 ADAM15 ADAM17 ADAM9 ADM AGRN AGT ALCAM ALOX5AP ANGPT2 ANGPTL1 ANGPTL3 ANXA1 APOA1 APOE APP AREG BMP2 BTLA C3 CALM1 CALM2 CALM3 CALR CCL14 CCL2 CCL20 CCL21 CCL22 CCL23 CCL3 CCL3L3 CCL4 CCL4L1 CCL5 CCN1 CCN2 CD2 CD200 CD28 CD34 CD40 CD40LG CD6 CD70 CD80 CD99 CDH3 CDH5 CEACAM1 CELSR1 CFH CLDN11 CLEC11A CLSTN1 CMTM6 CMTM8 COL18A1 COL1A1 COL4A1 COL5A3 COMP COPA CRTAM CSF1 CXCL10 CXCL12 CXCL13 CXCL14 CXCL16 CXCL2 CXCL3 CXCL6 CXCL9 DKK1 DKK2 DSG2 DUSP18 EBI3 EFEMP1 EFNA1 EFNB2 EREG ESAM F11R F8 FASLG FAT1 FBN1 FGA FGF7 FN1 GAS6 GDF15 GPI GPNMB GRN GSTP1 GZMB HAMP HAS2 HBEGF HDGF HEBP1 HGF HLA-A HLA-C HLA-DMA HLA-DRA HLA-E HLA-F HMGB1 HMGB2 HSP90B1 HSPG2 ICAM1 ICAM2 ICAM3 ICOSLG IFNG IGF1 IGF2 IL16 IL18 IL1B IL1RN IL33 IL6 INHBA ITGA4 ITGAL ITGB1 ITGB2 ITGB7 JAG1 JAG2 JAM2 KNG1 LAMA2 LAMB1 LAMB2 LAMC2 LGALS3 LIF LIPH LRPAP1 LTB MAG MANF MDK MIF NAMPT NENF NFASC NGF NID1 NMB NMU NPW NRG1 NTN4 NTS NUCB2 OSM PCDH1 PCDH7 PDGFA PDGFD PGF PLAT PLAU PLEKHO2 PLXNB2 PROC PROS1 PSAP PTGS2 PTHLH PTN PTPRC PTPRF PTPRM RARRES2 RELN ROBO1 RPS19 RSPO3 RTN4 SAA1 SCGB3A1 SELE SELL SELPLG SEMA3C SEMA3F SEMA4D SEMA7A SERPINA1 SERPINC1 SERPINE1 SERPINE2 SERPING1 SFRP2 SLIT2 SPN SPP1 TF TFPI TGFB1 THBS1 THBS2 TIGIT TIMP1 TNC TNF TNFSF10 TNFSF13B TNFSF4 TTR UCN2 VCAM1 VEGFA VEGFC VTN XCL2 ZP3

Column: 12967_2024_5268_MOESM4_ESM.xlsx-S6_URs_and_DSs_for_each_cancer-Unnamed_5
Genes (2053): A1CF A2M A4GALT ABCA1 ABCC3 ABCG1 ABHD2 ABI3 ABI3BP ABL2 ABLIM1 ACADSB ACADVL ACAP1 ACAT1 ACKR3 ACKR5 ACOT2 ACOT7 ACP5 ACSM2B ACSM3 ACTA2 ACTB ACTN1 ACVRL1 ADAM10 ADAM12 ADAM15 ADAM17 ADAM19 ADAM9 ADAMTS1 ADAMTS2 ADAMTS4 ADAMTS5 ADAMTS9 ADD3 ADH1A ADH4 ADM ADNP AEBP1 AFAP1L2 AGMAT AGPAT2 AGPAT5 AGR3 AGT AGTRAP AHCY AHI1 AHNAK AHR AIF1 AIFM1 AIG1 AK2 AKAP12 AKAP13 AKR1B10 AKR1C3 AKR1C4 AKT1S1 ALB ALDH1A1 ALDH1A3 ALDH3A1 ALDH7A1 ALDOA ALKBH5 ALOX5 ALOX5AP AMBP AMZ2 ANG ANGPT2 ANGPTL1 ANGPTL3 ANGPTL6 ANKRD11 ANKRD12 ANKRD28 ANKRD44 ANO1 ANP32A ANXA1 ANXA2 ANXA2R ANXA4 ANXA5 ANXA7 AP1S2 APCS APEX1 APOA1 APOA2 APOBEC3A APOBEC3C APOC1 APOC2 APOC3 APOD APOE APOM APP APRT AQP1 AQP3 AREG ARF5 ARG1 ARGLU1 ARHGAP26 ARHGAP5 ARHGDIA ARHGEF2 ARID5A ARID5B ARL14 ARL4A ARL4C ARL6IP6 ARLN ARPC2 ARRDC2 ASF1B ASGR1 ASGR2 ASH1L ASPH ASPM ASPN ASS1 ATF3 ATF4 ATG5 ATN1 ATP1A1 ATP1B1 ATP2A2 ATP2B1 ATP5F1D ATP5MC1 ATP5MG ATP5PB ATP5PD ATP6V1E1 ATRX AURKA AURKB AVPI1 AZIN1 B2M B3GAT2 B4GALT1 BACH1 BAG3 BAG6 BAIAP2 BAMBI BANF1 BARD1 BASP1 BATF BAX BBC3 BCL11B BCL2 BCL2A1 BCL2L11 BCL3 BCL6B BCLAF1 BDH1 BDH2 BDKRB1 BDKRB2 BGN BHLHE40 BHLHE41 BHMT BICC1 BIK BIN1 BIRC2 BIRC3 BIRC5 BKGD BLCAP BLNK BMP1 BMP2 BMPR2 BNC2 BNIP3 BRD2 BSG BST2 BTG1 BTG2 BUB3 BZW1 C12orf57 C19orf33 C1QB C1QBP C1QC C1QTNF1 C1QTNF6 C1R C1S C1orf122 C1orf162 C2 C3 C3AR1 C5AR1 CA2 CALB2 CALCRL CALD1 CALM1 CALM2 CALM3 CALML5 CALR CAMK4 CAMTA1 CAP1 CAPG CAPN2 CAPZA1 CASKIN2 CASP1 CASP3 CAT CAV1 CBFB CBLB CBLN1 CBR3 CBX5 CCDC107 CCDC12 CCDC124 CCDC85B CCL2 CCL20 CCL21 CCL22 CCL23 CCL3 CCL3L1 CCL3L3 CCL4 CCL4L2 CCL5 CCN1 CCN2 CCNA2 CCNB1 CCNB2 CCND1 CCND2 CCND3 CCNI CCNL1 CCR1 CCR5 CCR7 CCT2 CCT5 CD14 CD160 CD163 CD164 CD1A CD1E CD207 CD22 CD247 CD276 CD28 CD33 CD34 CD36 CD38 CD3E CD3G CD4 CD40 CD40LG CD44 CD46 CD5 CD52 CD55 CD59 CD5L CD6 CD68 CD69 CD7 CD70 CD72 CD74 CD79B CD80 CD82 CD83 CD8B CD9 CDC20 CDC37 CDC42EP3 CDC42EP4 CDCA8 CDCP1 CDH11 CDH13 CDH17 CDH3 CDH5 CDK1 CDK14 CDK2AP1 CDK6 CDKN1A CDKN1B CDKN2A CDKN2C CDKN3 CDT1 CEACAM1 CEACAM6 CEBPB CEBPD CELF1 CELF2 CENPA CENPE CENPF CEP57 CETP CFD CFH CFHR1 CFL1 CFLAR CFP CHD2 CHD4 CHD9 CHI3L2 CHML CHMP2A CHMP4C CHN1 CHPF CHST11 CHST4 CIB1 CIDEB CIRBP CISD1 CITED2 CKS1B CKS2 CLDN1 CLDN4 CLDN5 CLDN7 CLEC12A CLEC1B CLEC2B CLEC3B CLEC4M CLEC5A CLIC1 CLIC4 CLIP1 CLK1 CLSPN CLU CLVS1 CNN1 CNN2 CNOT12 CNPY2 CNST CNTRL COL10A1 COL12A1 COL15A1 COL17A1 COL18A1 COL1A1 COL1A2 COL3A1 COL4A1 COL4A2 COL5A1 COL5A3 COL6A2 COL6A3 COL8A1 COMP COMT COPS3 COPS4 COTL1 COX17 COX5A COX7A1 COX7A2L CP CPE CPEB4 CPNE1 CR1L CRABP2 CREBZF CRELD2 CREM CRHBP CRIM1 CRIP1 CRIP2 CRISPLD2 CRP CRTAM CRYAB CSF1 CSF1R CSNK1A1 CSNK1D CSNK2B CSPG4 CSRNP1 CSRP1 CST6 CSTA CTBP2 CTDNEP1 CTHRC1 CTNNA1 CTNNB1 CTNND1 CTSB CTSH CTSK CTSZ CUEDC2 CUTA CUX1 CXADR CXCL1 CXCL10 CXCL12 CXCL13 CXCL14 CXCL16 CXCL17 CXCL2 CXCL3 CXCL6 CXCL9 CXCR3 CXCR4 CXCR6 CXXC5 CYB561 CYBA CYBB CYCS CYLD CYP1B1 CYP27A1 CYP2C8 CYP2C9 CYP2E1 DAB2 DCAF11 DCN DDAH2 DDB1 DDIT3 DDIT4 DDR1 DDX17 DDX5 DDX59 DDX6 DEFB1 DENND2B DENND2D DEPDC1B DGKZ DHRS3 DIAPH1 DKK1 DKK2 DLC1 DLGAP4 DLGAP5 DNAJA1 DNAJB9 DNAJC1 DNAL4 DNASE1L3 DNMT1 DNMT3A DOCK2 DOK5 DPEP1 DPM2 DPYSL2 DPYSL3 DRAM1 DRG1 DSEL DST DUSP1 DUSP10 DUSP4 DUSP5 DUSP6 DZIP1 EBF1 EBI3 EBNA1BP2 EBP ECE1 ECHDC2 ECSCR EDEM1 EDIL3 EDNRA EDNRB EEF1A1 EEF1G EEIG1 EFEMP1 EFEMP2 EFHD1 EFNA1 EFNB2 EGFL6 EGFL7 EGFR EGLN3 EGR1 EGR2 EGR3 EHD1 EHF EIF1AY EIF2AK2 EIF2S2 EIF2S3 EIF3B EIF3I EIF3L EIF4A2 EIF4B EIF4E EIF4EBP1 EIF4G1 EIF5A ELF1 ELF3 ELK3 ELL2 ELN ELOVL5 EMID1 EMILIN1 EMP1 EMP3 ENC1 ENG ENO1 ENO3 ENSA EPAS1 EPB41 EPC1 EPHA2 EPHX1 EPHX2 EPOR ERBB2 ERBB3 ERC1 ERCC1 EREG ERF ERG ERGIC1 ERH ERN1 ERP29 ERRFI1 ESAM ESPN ESRP1 ESRRA ETF1 ETFA ETFB ETS1 ETS2 ETV5 ETV6 EVI2A EVL EXOC1 EZH2 EZR F10 F13A1 F3 F8 FABP1 FABP4 FADS2 FAH FAM107B FAM114A1 FAM162A FAM174C FAM50A FARP1 FASLG FBL FBLN2 FBLN5 FBN1 FBXO32 FBXO34 FCER1A FCER1G FCGR2A FCGR2B FCGR3A FCGRT FCN2 FEZ1 FGA FGB FGF7 FGFR2 FGG FGL1 FGR FHL2 FHL3 FIBIN FIBP FILIP1 FILIP1L FKBP10 FKBP1A FKBP3 FKBP8 FLNB FLOT1 FLT1 FLT3 FLT4 FMC1-LUC7L2 FMNL1 FMO3 FMOD FN1 FNBP1 FNBP1L FNDC3A FNDC3B FOS FOSB FOSL1 FOSL2 FOXC1 FOXN3 FOXO1 FOXO3 FOXP1 FOXS1 FPR1 FRG1 FRMD4B FRMD6 FRMD8 FRZB FSCN1 FSTL1 FSTL3 FTH1 FTL FXYD1 FXYD3 FYN GABARAP GABARAPL1 GADD45A GADD45B GADD45G GALK1 GALNT14 GAMT GAPDH GAS7 GATA3 GATA4 GBP1 GBP2 GC GCH1 GCLM GCNT3 GDF15 GEMIN6 GFOD1 GFOD2 GGA1 GJA1 GJA5 GJB3 GK GLIS3 GLOD4 GLRX GLS GLT8D2 GLYAT GNA14 GNA15 GNAI2 GNAS GNG12 GNL3 GNLY GPBP1 GPC3 GPC6 GPI GPM6A GPNMB GPR171 GPR18 GPR183 GPR35 GPR87 GPRC5A GPRC5B GPSM3 GPX1 GPX2 GPX4 GRAP GRB2 GSDMD GSN GSTA1 GSTA2 GSTM3 GSTO1 GSTP1 GTF2H2 GTF2I GTSE1 GUCY1B1 GZMA GZMB GZMM H1-0 H1-2 H2AC11 H2AC6 H2AC8 H2AJ H2AX H2AZ1 H2BC11 H2BC12 H2BC21 H2BC5 H3-3B H4C3 HAAO HAMP HAO1 HAO2 HAS1 HAS2 HAT1 HBEGF HBP1 HCFC1R1 HCST HDAC1 HDAC2 HDAC7 HDGF HDIP1 HEBP1 HENMT1 HERPUD1 HES1 HES4 HEXIM1 HEY1 HEYL HGD HGF HHEX HIC1 HIF1A HLA-B HLA-DMA HLA-DMB HLA-DRA HLA-DRB5 HLA-E HLA-F HMGA1 HMGB1 HMGCS1 HMGCS2 HMMR HMOX1 HNMT HNRNPA1 HNRNPA2B1 HNRNPC HNRNPD HNRNPF HNRNPL HNRNPR HNRNPUL1 HOMER2 HOXA10 HOXA5 HOXB2 HOXB7 HP HPCAL1 HPRT1 HPX HS3ST3A1 HSD17B2 HSD17B7 HSD17B8 HSH2D HSP90AA1 HSP90AB1 HSP90B1 HSPA1A HSPA1B HSPA4 HSPA5 HSPA8 HSPA9 HSPB1 HSPD1 HSPE1 HSPG2 HSPH1 HTR2B HYAL1 ICA1 ICAM1 ICAM2 ICOS ICOSLG ID1 ID2 ID3 IDH3G IDO1 IDS IER2 IER3 IER5 IFI16 IFI27 IFI44 IFI44L IFI6 IFIT3 IFITM1 IFITM3 IFNG IFNGR1 IFRD1 IFT20 IFT43 IGBP1 IGF1 IGF1R IGF2 IGF2BP2 IGFBP2 IGFBP3 IGFBP5 IGSF6 IKZF5 IL10RA IL12RB1 IL13RA1 IL13RA2 IL16 IL18 IL1B IL1RN IL21R IL2RA IL2RB IL2RG IL32 IL33 IL3RA IL4R IL6 IL6ST IL7R ILK IMMT IMP3 IMPDH2 INHBA INMT INSIG1 INSIG2 INSR IPO7 IQGAP1 IRAG2 IRF1 IRF2 IRF2BP2 IRF4 IRF6 IRF7 IRF8 IRF9 ISG20 ISG20L2 ISYNA1 ITGA1 ITGA2 ITGA3 ITGA4 ITGA5 ITGA6 ITGAL ITGAV ITGB1 ITGB2 ITGB4 ITGB5 ITGB6 ITGB7 ITIH5 ITPKC ITPRID2 IVNS1ABP JAG1 JAG2 JARID2 JMJD1C JOSD1 JUN JUNB JUND JUP KCNE4 KCNH7 KCNJ2 KCNN3 KCNN4 KCTD12 KDM2A KDM3A KDM5B KDM6B KDR KHDRBS1 KIAA1217 KIF22 KIF2C KIFC1 KLF10 KLF11 KLF2 KLF4 KLF5 KLF6 KLF7 KLF9 KLHDC4 KLK11 KLRC1 KLRD1 KNG1 KPNA2 KPNB1 KRT10 KRT13 KRT14 KRT15 KRT16 KRT17 KRT18 KRT19 KRT23 KRT5 KRT6A KRT7 KRT8 KRT81 KRT86 KRTCAP2 KRTCAP3 KTN1 KYNU LAG3 LAMA2 LAMA4 LAMA5 LAMB1 LAMB3 LAMC1 LAMC2 LAPTM4B LAPTM5 LASP1 LAT LAT2 LBH LCK LCN2 LCOR LCP1 LCP2 LDAF1 LDB2 LDHA LGALS1 LGALS2 LIF LIFR LILRB4 LILRB5 LIMA1 LMBRD1 LMNA LMO2 LMO4 LMO7 LOX LOXL1 LOXL2 LPAR6 LPCAT2 LPP LRATD1 LRCH4 LRIF1 LRIG3 LRP1 LRRC17 LRRC25 LRRC59 LRRC8A LRRFIP1 LSM2 LSM5 LSM7 LSP1 LSR LST1 LTB LTBP1 LTBP3 LTBP4 LTBR LTC4S LUM LXN LY96 LYZ M6PR MACF1 MAF MAF1 MAFF MAFK MAG MAGI1 MAL MAL2 MALL MAML2 MAN1A1 MAOB MAP1A MAP1LC3A MAP1LC3B MAP2K1 MAP2K3 MAP3K11 MAP3K13 MAP3K2 MAP3K8 MAP4 MAP7D1 MAP9 MAPK14 MAPK6 MAPRE2 MARCO MAT2A MAX MAZ MBNL2 MCL1 MCM3 MCM7 MCTS1 MDK MDM2 MDM4 MECOM MED29 MEF2A MEF2C MEF2D MEIS2 MET METAP2 METRNL MFF MFGE8 MFNG MFSD12 MGAT4A MGP MGST1 MGST2 MICAL2 MID1 MIDEAS MIDN MIF MKI67 MKNK2 MLEC MLLT10 MLLT11 MMP11 MMP14 MMP2 MMP23B MMRN1 MOXD1 MPZL2 MRPL10 MRPL23 MRPL24 MRPL34 MRPS18A MRPS18B MS4A6A MSC MSLN MSN MSR1 MT1A MT1G MT1H MT1X MT2A MTF2 MUC1 MUC4 MUC5AC MVP MX1 MXD1 MYADM MYC MYCT1 MYD88 MYH9 MYL12B MYO1G MYO9A NAA38 NACA NAMPT NAV1 NAV2 NBL1 NBPF10 NCAPH NCF1 NCOA3 NCOR1 NCOR2 NDC80 NDN NDRG1 NDRG2 NDST3 NDUFA9 NDUFS2 NDUFV2 NEDD9 NEK6 NET1 NF1 NFASC NFAT5 NFATC1 NFE2L1 NFE2L2 NFIA NFIB NFIC NFIL3 NFIX NFKB1 NFKBIA NFKBID NFKBIE NFKBIZ NGF NHERF1 NHSL3 NIBAN2 NICOL1 NID2 NIT1 NLRP3 NME1 NNMT NOL3 NOMO1 NOSTRIN NOTCH3 NOTCH4 NPC2 NPEPPS NPM1 NPR1 NPW NPY1R NQO1 NQO2 NR0B2 NR1H3 NR1H4 NR2F1 NR2F2 NR3C1 NR4A1 NR4A2 NR4A3 NR5A2 NRARP NRG1 NRIP1 NRIP2 NRN1 NRP1 NRP2 NTHL1 NTM NTRK2 NTS NUBP1 NUCB2 NUCLEOLIN NUDT21 NUF2 NUMA1 NUMB NUPR1 NUSAP1 NXF1 NXT1 OAT OCIAD2 ODC1 ODF2L OIT3 OLFML2A OLFML2B OLR1 ORAI1 ORM1 OSM OTUD6B P2RX1 P2RX5 P2RY6 P4HA2 P4HB PA2G4 PABPC1 PABPC4 PACSIN2 PAF1 PAH PALLD PAPPA PARD6B PARP1 PARP14 PBK PCBP1 PCBP2 PCDH1 PCDH12 PCDH17 PCDH7 PCK1 PCK2 PCNA PCOLCE PCYOX1 PDCD4 PDE2A PDE4A PDE4B PDE4D PDE4DIP PDGFA PDGFD PDGFRA PDGFRB PDGFRL PDIA3 PDK4 PDLIM2 PDLIM3 PDLIM7 PDPN PDZK1 PECR PEDS1 PEG10 PELI1 PELO PERP PFDN6 PFKFB3 PFN1 PGF PHACTR1 PHF23 PHLDA1 PHLDA2 PHLDB1 PHLDB2 PIGR PIK3AP1 PIK3C2G PIK3R1 PIK3R3 PIM1 PIM2 PIM3 PIN1 PIP4K2A PISD PITX1 PKM PLA2G2A PLAAT2 PLAGL1 PLAT PLAU PLAUR PLCD3 PLEC PLEK PLEKHA4 PLK1 PLK2 PLK3 PLN PLOD2 PLSCR1 PLVAP PLXDC1 PLXDC2 PLXND1 PMAIP1 PMEPA1 PMP22 PNKD PODN PODXL POLD4 POLR1F POLR2E PON2 POSTN POU2AF1 POU2F2 PPIA PPIB PPIF PPIG PPL PPP1CC PPP1R10 PPP1R11 PPP1R13L PPP1R14B PPP1R15A PPP1R15B PPP1R18 PPP1R7 PPP2R5C PRAF2 PRAP1 PRDM1 PRDX2 PRDX3 PRDX5 PRDX6 PRF1 PRKAA1 PRKACB PRKCA PRKCB PRKCH PRKD3 PRKDC PRMT1 PRNP PROC PROCR PROM2 PRR16 PRR7 PRRC2B PRRG4 PRRX1 PRSS23 PSAT1 PSCA PSEN2 PSENEN PSIP1 PSMA1 PSMA5 PSMA7 PSMB6 PSMB8 PSMB9 PSMC5 PSMC6 PSMD7 PSMG2 PTBP1 PTCH2 PTEN PTGDS PTGER2 PTGER4 PTGES PTGES2 PTGES3 PTGFRN PTGIS PTGR1 PTGS2 PTHLH PTK2 PTMA PTMS PTN PTP4A1 PTP4A2 PTP4A3 PTPN1 PTPN2 PTPN22 PTPN6 PTPN7 PTPRC PTPRE PTPRF PTPRG PTPRM PTRH1 PTTG1IP PTX3 PVALB PYCARD RAB10 RAB1A RAB22A RAB25 RAB27A RAB2A RAB31 RAB32 RAB34 RAB39B RAB4B RAB5C RAC1 RACGAP1 RAD51AP1 RAMP2 RAMP3 RAN RANBP1 RAP1A RAPGEF1 RAPGEF5 RARA RARRES1 RASGEF1B RASGRP2 RASSF1 RASSF5 RASSF6 RB1 RBBP4 RBBP6 RBBP7 RBIS RBL2 RBM3 RBM39 RBMS1 RBPJ RCAN1 RCN1 REL RELB RELT RERE RERG RGS1 RGS16 RGS3 RGS4 RHOA RHOB RHOBTB3 RHOD RHOF RHOG RHOH RIPK2 RNASE1 RNASE2 RNASE4 RNASEH2A RNF152 RNF167 RNF213 RNF5 RNF7 ROBO4 ROCK1 ROCK2 RORA RPIA RPL13A RPL18 RPL23A RPL26 RPL27 RPL4 RPL8 RPLP2 RPP14 RPS11 RPS18 RPS19 RPS2 RPS3A RPS6 RRAD RRBP1 RRM2 RTN4 RUNX1 RUNX3 RUVBL2 RYBP S100A10 S100A14 S100A16 S100A2 S100A4 S100A6 S100A8 S100A9 S100P S1PR1 SAA1 SAA2 SAA4 SACK1A SACK1H SAE1 SAMSN1 SAT1 SATB1 SAV1 SBF2 SCAF11 SCAMP3 SCAMP4 SCD SCG5 SCIMP SCN3A SCNN1A SCO2 SDC1 SDC2 SDC4 SDCBP SDCBP2 SDF2L1 SDHAF2 SDHB SDR16C5 SEC14L1 SEC14L2 SEC23A SEC24D SEL1L SEL1L3 SELE SELL SELPLG SEMA3F SEMA4B SEMA4D SEMA6A SEMA7A SEPHS2 SERINC2 SERPINA1 SERPINA6 SERPINB1 SERPINB3 SERPINB5 SERPINB6 SERPINB9 SERPINC1 SERPINE1 SERPINE2 SERPINF1 SERPING1 SERTAD3 SESN3 SET SEZ6L2 SFN SFRP2 SGK1 SGMS2 SGPP1 SH2B3 SH2D2A SH2D4A SH3BP1 SH3PXD2A SHC1 SIAH2 SIGIRR SIK1 SIRT2 SKAP1 SKAP2 SKIL SKP1 SLA SLA2 SLC10A3 SLC11A1 SLC12A2 SLC12A8 SLC16A3 SLC17A9 SLC1A3 SLC1A4 SLC1A5 SLC20A1 SLC22A1 SLC25A11 SLC25A25 SLC25A32 SLC25A37 SLC25A4 SLC25A47 SLC25A5 SLC27A3 SLC29A1 SLC2A1 SLC2A2 SLC2A3 SLC2A5 SLC38A1 SLC38A2 SLC39A1 SLC39A13 SLC39A7 SLC3A2 SLC40A1 SLC4A7 SLC7A11 SLC7A5 SLC7A8 SLC8A1 SLCO2A1 SLIT2 SLIT3 SMAD1 SMAD3 SMAD6 SMAD7 SMARCB1 SMC4 SMG1 SNAI1 SNAI2 SNN SNRNP70 SNRPA SNRPE SNW1 SNX5 SNX8 SOCS1 SOCS2 SOCS3 SOD1 SOD2 SOD3 SOWAHC SOX17 SOX4 SOX9 SP1 SP140 SP3 SPAG9 SPARC SPARCL1 SPATS2 SPC25 SPHK1 SPI1 SPIB SPINK1 SPINT1 SPINT2 SPN SPOCK1 SPOCK2 SPP1 SPSB1 SPTAN1 SPTBN1 SQLE SQSTM1 SRGAP2 SRGN SRPK2 SRPX2 SRRM1 SRSF2 SRSF9 SSBP4 SSNA1 ST14 ST3GAL4 ST6GAL1 STAT1 STAT2 STAT3 STAT4 STAT5A STC1 STK17B STK3 STMN1 STOML2 SUB1 SUCLA2 SULF1 SULF2 SUMO1 SUMO3 SUPT4H1 SVIL SYCE1L SYMPK SYNCRIP SYNGR2 SYNJ2 SYNPO SYT11 TACC3 TACSTD2 TAF11 TAF12 TAF15 TAGLN TAGLN2 TAMALIN TANK TAP1 TAPBP TAT TBC1D15 TBL1XR1 TBX2 TBXA2R TBXAS1 TC2N TCEAL1 TCEAL4 TCF4 TCF7 TCF7L2 TCOF1 TCP1 TECR TEK TENT5A TET2 TF TFAP2A TFDP1 TFPI TFPI2 TFRC TGFB1 TGFBI TGFBR1 TGFBR2 TGFBR3 TGIF1 TGM2 THBS1 THBS2 THEM6 THRSP THSD7A THY1 TIE1 TIMM17A TIMP1 TIMP2 TIMP3 TINAGL1 TJP1 TJP2 TK1 TLE4 TLR4 TM4SF1 TMBIM1 TMCC3 TMED10 TMED3 TMEM107 TMEM109 TMEM176A TMEM176B TMEM184B TMEM256 TMEM259 TMEM26 TMEM37 TMEM45A TMEM98 TMPO TMSB4X TMT1A TMUB1 TNC TNF TNFAIP2 TNFAIP3 TNFAIP6 TNFAIP8 TNFRSF12A TNFRSF17 TNFRSF18 TNFRSF1A TNFRSF1B TNFRSF21 TNFRSF25 TNFRSF4 TNFRSF9 TNFSF10 TNFSF13B TNFSF4 TNIP1 TNIP3 TNS4 TOB1 TOMM20 TOP1 TOP2A TOX2 TP53 TP53BP1 TP53I11 TPM1 TPM3 TPM4 TPX2 TRAF1 TRAF4 TRAF5 TRAP1 TREM1 TREM2 TRIB1 TRIM8 TRIP10 TRIP6 TRMT112 TRPS1 TSC22D1 TSC22D2 TSC22D3 TSG101 TSHZ2 TSKU TSPAN3 TSPAN4 TSPAN5 TTR TTYH3 TUBA1A TUBA1C TUBA4A TUBB TUBB4B TWIST1 TXN TXN2 TXNIP TXNL1 TXNRD1 TYMP TYMS U2AF1 UBA52 UBAC1 UBC UBE2B UBE2C UBE2D3 UBE2E2 UBE2H UBE2K UBE2L3 UBE2R2 UBE2S UBE2V1 UBE2V2 UBL3 UBR5 UCHL1 UCP2 UGDH UPF2 UPP1 UQCRC1 UQCRC2 URM1 UROD USP15 UTRN VAMP2 VAMP5 VAMP8 VAPA VASN VASP VCAM1 VCAN VCL VCP VDAC1 VDR VEGFA VEGFC VIM VMP1 VPS28 VPS37A VPS37B VRK1 VSIG4 WARS1 WBP2 WDR74 WEE1 WIPF1 WIPI1 WSB1 WWP1 XAF1 XBP1 XCL2 XPO1 XRCC5 YAP1 YBX1 YPEL2 YTHDC1 YWHAB YWHAZ YY1 ZBTB11 ZBTB16 ZBTB43 ZC3H12A ZEB1 ZEB2 ZFHX3 ZFP36 ZFP36L1 ZFP36L2 ZNF281 ZNF296 ZNF503 ZNF580 ZNF593 ZSCAN18 ZWINT ZYX
